Paper: PMC10226265
Gene lists read by software from the paper's tables and supplementary files (Rummagene). Names were converted to human gene symbols, whatever the organism studied; row order is not kept.

Column: 12974_2023_2814_MOESM10_ESM.xlsx-IPA_Ups_Reg_Micro_14d-Upstream_Regulator
Caption: z-scores, p-values and target molecules in the dataset can be found in Additional file **10**  Additional file 10: Table S5. Upstream regulator analysis. List of identified upstream regulators explaining the observed differential gene expression. Analysis was performed on differential gene expression sets of the differential expression analysis between BDL and sham groups at 14 and 28 days after induction, both for microglia and astrocytes
Genes (509): ABL1, ACE, ACKR2, ACTN4, ADA, ADAMTS12, ADGRF5, AGER, AGT, AHR, AIM2, AIRE, AKT1, ALB, ANGPT2, ANXA1, APOE, APP, AR, ARHGAP21, ARNT, ARNT2, ASXL1, ASXL2, ATF4, BACH2, BAK1, BAX, BCL2, BDNF, BHLHE40, BMP10, BMP2, BMP6, BRD4, BRD7, BSG, BTG2, BTK, BTNL2, C3, C3AR1, C5, C5AR1, CAMP, CARD9, CASR, CAT, CBL, CBX5, CCL11, CCL18, CCL5, CCN1, CCN2, CCR1, CCR2, CCR5, CD14, CD2, CD28, CD300LF, CD36, CD38, CD3E, CD40, CD40LG, CD44, CD5, CDK19, CDKN1A, CDKN1B, CEBPB, CEBPD, CEBPE, CHD1, CHRNA7, CHUK, CIDEC, CIP2A, CISH, CITED2, CLEC10A, CLEC7A, COL18A1, COL5A1, COP1, CORT, CR1L, CREBBP, CRH, CRKL, CRP, CSF1, CSF2, CTNNB1, CTSB, CTSG, CTSS, CTTN, CXCL1, CXCL10, CXCL12, CXCL2, CXCL3, CXCL8, CYBA, CYBB, DOCK8, DPP4, EBF1, EBI3, ECSIT, EDN1, EGF, EGFR, EGR1, EHMT1, EIF2AK2, EIF4E, EIF4EBP2, ELAVL1, ELK1, EP300, EPAS1, EPO, ERBB2, ERG, ERN1, ESRRA, ETS1, ETV4, F2, F2R, F2RL1, F3, F7, FADD, FASN, FCER1G, FCGR2A, FGF10, FGF2, FGF7, FKBP10, FLCN, FLT3LG, FN1, FOXC1, FOXC2, FOXL2, FOXM1, FOXO1, GAB1, GAST, GATA1, GCG, GDF2, GFI1, GIP, GLIS2, GNAQ, GPER1, GPX1, GRIN3A, HBB, HBEGF, HCAR1, HGF, HIF1A, HMGB1, HMGXB4, HPGDS, HSP90AA1, HSPA9, ICAM1, IFI16, IFIH1, IFNA2, IFNAR1, IFNB1, IFNG, IFNL1, IGF1, IGF1R, IKBKB, IKBKE, IKBKG, IKZF1, IL12A, IL12B, IL13, IL15, IL17A, IL17C, IL17RA, IL17RD, IL18, IL19, IL1A, IL1R1, IL1RN, IL2, IL21, IL22, IL23A, IL25, IL27, IL27RA, IL3, IL32, IL33, IL36A, IL37, IL4, IL5, IL6, IL6R, IL6ST, IL7, IL7R, ILF3, ILK, INHBA, INPP5D, INSIG1, INSR, IRF1, IRF2, IRF3, IRF5, IRF6, IRF7, IRF8, ITGAM, ITGB3, ITK, JAG1, JAG2, JAK1, JAK2, JUN, JUNB, KCNN4, KDM6B, KITLG, KLF4, KLF6, KLK5, LAMA4, LAMA5, LCK, LCN2, LEF1, LEP, LGALS1, LGALS3, LGR4, LHX1, LILRB4, LIN28B, LOXL2, LTA, MALT1, MAOA, MAP2K1, MAP2K3, MAP2K4, MAP2K5, MAP2K7, MAP3K1, MAP3K14, MAP3K7, MAPK14, MAPK3, MAPK7, MAPKAPK2, MARK2, MAVS, MDK, MED1, MEF2A, MET, MFAP4, MIF, MITF, MKNK1, MMP1, MMP12, MNT, MOG, MRTFB, MST1R, MUC1, MXD1, MYB, MYC, MYD88, MYOC, MYOCD, NBEAL2, NCF1, NCOA2, NCR2, NCSTN, NEU1, NFAT5, NFATC2, NFE2L2, NFKB1, NFKBIZ, NGF, NLRP12, NOD2, NOSTRIN, NOTCH3, NOX4, NPM1, NR0B2, NR1I3, NR4A3, NR5A2, NRAS, NRG1, OLR1, OPA1, OSCAR, OSM, P2RX4, PAF1, PARP1, PDCD1, PDGFB, PF4, PGF, PGR, PIK3R1, PIM3, PIN1, PITX2, PKM, PLA2G2D, PLA2G2E, PLAT, PLAU, PLAUR, PLCE1, PLG, PLK2, PLK4, POSTN, POU2F2, PPP2CA, PPRC1, PRKAA1, PRKAA2, PRKCA, PRKCD, PRKCE, PRKCQ, PRKD1, PRL, PRMT1, PSMB11, PTAFR, PTGER2, PTGIS, PTGS2, PTH, PTHLH, PTPN3, PTPRJ, PTTG1, PTX3, PYCARD, RAC1, RAF1, RBP4, RBPJ, REL, RELA, RELB, RET, RETN, RETNLB, RGS10, RIGI, RIPK1, RIPK2, RNASEH2B, RNF138, RNF31, ROCK2, ROR1, RORA, RPL13A, RPSA, RPTOR, RUNX2, RUNX3, S100A4, SAA1, SAMSN1, SASH1, SCGB1A1, SCUBE3, SELP, SELPLG, SERPINE2, SFTPA1, SIGIRR, SIM1, SKIC2, SLC15A4, SLC16A2, SMAD2, SMAD3, SMAD4, SMARCA4, SMARCA5, SMARCB1, SMPD1, SOCS1, SOD1, SOX11, SOX4, SP1, SPHK1, SPI1, SPIB, SPP1, SPZ1, SRC, SREBF1, SRF, SSB, STAP2, STAT1, STAT3, STAT4, STEAP3, STING1, SUPT20H, SYVN1, TAB1, TAC1, TBK1, TCL1A, TEAD4, TERT, TET2, TFRC, TGFA, TGFB2, TGFB3, TGFBR2, TGM2, THPO, TICAM1, TICAM2, TIMP3, TIRAP, TLR1, TLR2, TLR3, TLR4, TLR5, TLR7, TLR8, TLR9, TNF, TNFAIP3, TNFAIP6, TNFRSF1B, TNFSF11, TNFSF13B, TNFSF14, TNFSF15, TNIP1, TNNI3, TP63, TPH1, TRADD, TRAF3IP2, TRAF6, TREM1, TREM2, TREX1, TRIM24, TRIM3, TRPS1, TRPV4, TSC2, TWIST1, TYR, TYROBP, UPF1, USP22, VASP, VEGFA, VTN, WNT1, WNT3A, YAP1, ZAP70, ZBTB10, ZC3H12C, ZFP36, ZMPSTE24

Column: 12974_2023_2814_MOESM10_ESM.xlsx-IPA_Ups_Reg_Micro_28d-Upstream_Regulator
Genes (732): ABCA1, ABCA4, ABCD1, ABCD2, ABL1, ACE2, ACKR2, ACOX1, ADAM10, ADAMTS12, ADCYAP1, ADIPOQ, ADM, ADORA2B, AGER, AGT, AHR, AIM2, AKT1, AKT2, ALB, ALOX5, ANGPT2, ANXA1, ANXA2, APC, APOA1, APOE, APP, AR, ARHGAP21, ARHGAP31, ARID1A, ARNT, ARNT2, ARRB1, ARRB2, ATF2, ATF4, ATG5, ATG7, ATP6AP2, AXL, BACH2, BAG1, BAK1, BAX, BCL2, BCL2L1, BCL3, BCL6, BDNF, BHLHE40, BMAL1, BMP10, BMP2, BMP7, BRCA1, BRD2, BRD4, BSG, BTG2, BTK, BTNL2, C1QA, C1QTNF1, C3, C3AR1, C5, C5AR1, CALCA, CAMP, CARD9, CASP8, CASR, CAT, CAV1, CBFB, CBL, CBX5, CCL11, CCL18, CCL2, CCL5, CCN1, CCR1, CCR2, CCR5, CD14, CD2, CD247, CD28, CD36, CD38, CD40, CD40LG, CD44, CD5, CD5L, CDH1, CDK19, CDKN1A, CDKN1B, CDKN2A, CDX1, CDX2, CEBPA, CEBPB, CEBPD, CEBPE, CFTR, CHD1, CHUK, CIITA, CIP2A, CISH, CITED2, CLEC10A, CLEC4G, CLEC7A, CLOCK, CLU, CNR1, CNR2, CNTF, COL18A1, COL5A1, COLQ, COP1, CORT, CREB1, CREBBP, CREM, CRH, CRP, CSF1, CSF2, CSF3, CTCF, CTNNB1, CTSB, CTSG, CTSS, CXCL10, CXCL12, CXCL2, CXCL8, CXCR4, CYBA, CYBB, CYP19A1, CYP2J2, DCN, DDIT3, DEF6, DHCR24, DICER1, DIO2, DIO3, DNMT3A, DPP4, DUSP1, EBI3, ECSIT, EDN1, EGF, EGFR, EGLN1, EGR1, EHF, EHMT1, EIF2AK2, EIF2AK4, EIF4E, ELANE, ELAVL1, ELF4, ELK1, ELOVL3, ENG, EP300, EPHA2, ERBB2, ERBB3, ERBB4, ERG, ESR1, ESRRA, ETS1, ETV4, ETV5, EZH2, EZR, F2, F2R, F2RL1, F7, FABP4, FADD, FAS, FASN, FAT1, FBXO32, FBXW7, FCER1G, FCGR2A, FCGR2B, FGF1, FGF10, FGF2, FGF21, FKBP10, FLT3LG, FN1, FOS, FOSL1, FOXA2, FOXC1, FOXC2, FOXL2, FOXM1, FOXO1, FOXO3, FOXO4, FST, GAST, GATA2, GATA3, GATA4, GATA6, GDF15, GFI1, GIP, GJA1, GLI1, GNA12, GNAI2, GNAQ, GPX1, GRIN1, GRIN3A, GRN, HCAR1, HDAC1, HDAC2, HDAC3, HDAC4, HFE, HGF, HIF1A, HIPK2, HLA-G, HMGA1, HMGB1, HMOX1, HNF1B, HNRNPAB, HOXA10, HOXA3, HOXC8, HRAS, HRH3, HSP90AA1, HSPA9, HSPB1, ICAM1, ID1, ID2, ID3, IFI16, IFIH1, IFNA2, IFNAR1, IFNB1, IFNG, IFNGR1, IGF1, IGF2BP1, IHH, IKBKB, IKBKE, IKBKG, IKZF1, IKZF2, IL10, IL10RA, IL11, IL12B, IL13, IL15, IL17A, IL17C, IL17RA, IL17RD, IL18, IL19, IL1A, IL1B, IL1R1, IL1RN, IL2, IL21, IL22, IL23A, IL27, IL27RA, IL3, IL32, IL33, IL36A, IL4, IL5, IL6, IL6R, IL7, IL9, ILF3, ILK, INHBA, INPP5D, INS, INSIG1, INSR, IPMK, IRAK3, IRF1, IRF3, IRF4, IRF6, IRF7, IRF8, ISL1, ITGAM, ITGB1, ITGB2, ITGB3, ITK, JAG1, JAG2, JAK1, JAK2, JUN, JUNB, KCNIP3, KCNK9, KDM1A, KDM6B, KDR, KEAP1, KITLG, KLF11, KLF2, KLF3, KLF4, KLF5, KLF6, KLK5, KMT2D, KRAS, KRT17, L2HGDH, LAMA4, LAMA5, LCK, LCN2, LDB1, LDLR, LECT2, LEF1, LEP, LETMD1, LGALS1, LGALS3, LGALS9, LGR4, LHX1, LIF, LILRB4, LIN28B, LIPE, LMO2, LOXL2, LRP1, LRP5, LRP6, LRPAP1, LTA, LTB4R, LTBR, MACROH2A1, MALT1, MAP2K1, MAP2K4, MAP2K5, MAP3K1, MAP3K14, MAP3K7, MAP3K8, MAPK1, MAPK14, MAPK3, MAPK7, MAPK8, MAPK9, MAPKAP1, MAPKAPK2, MAPT, MARK2, MAS1, MAVS, MDK, MED13, MET, MGAT5, MIF, MKNK1, MMP1, MMP3, MMP9, MNT, MOG, MRTFA, MRTFB, MSR1, MTA1, MTOR, MUC1, MYB, MYC, MYD88, MYOC, NCOA2, NCOR1, NCR2, NEDD9, NEIL2, NEU1, NEUROG1, NFAT5, NFATC1, NFE2L2, NFIL3, NFKB1, NFKB2, NFKBIA, NFKBIB, NFKBIZ, NGF, NLRP12, NLRP3, NOD2, NOS2, NOS3, NOSTRIN, NOTCH1, NOX4, NPM1, NPY, NQO1, NR0B2, NR1H2, NR1H3, NR1H4, NR1I2, NR3C1, NR3C2, NR4A2, NR4A3, NR5A2, NRAS, NRG1, NRIP1, NUPR1, OGA, OLR1, OPA1, OSCAR, OSM, P2RX4, PADI2, PAF1, PAK2, PARP1, PAX5, PDCD4, PDGFB, PDPK1, PDX1, PEBP1, PF4, PGF, PGR, PIAS3, PIK3CA, PIK3R1, PIM3, PIN1, PLA2G2D, PLA2G2E, PLAT, PLAU, PLAUR, PLCE1, PLCG2, PLG, PLIN5, PML, POR, PPARA, PPARD, PPARG, PPARGC1A, PPIA, PPIF, PPP2CA, PPRC1, PRDM1, PRKAA1, PRKAA2, PRKCA, PRKCB, PRKCE, PRKCQ, PRKD1, PRL, PRMT1, PRNP, PROC, PSMB11, PTAFR, PTEN, PTGDR, PTGER2, PTGER4, PTGES, PTGIS, PTGS1, PTGS2, PTHLH, PTK2, PTN, PTPN1, PTPN11, PTPN6, PTPRJ, PTX3, PYCARD, RAC1, RAF1, RARB, RASSF5, REL, RELA, RELB, RET, RETN, RETNLB, RGS10, RIGI, RIPK2, RNF138, RNF31, RORA, RORC, RPL13A, RPS6KA5, RPSA, RUNX1, RUNX2, RUNX3, RXRA, S100A4, S100A8, S100A9, SAA1, SATB1, SCARB1, SCD, SCGB1A1, SELP, SELPLG, SERPINE1, SERPINE2, SERPINF1, SFTPD, SGK1, SGPP2, SHC1, SIGIRR, SIM1, SIRT1, SIRT3, SKIC2, SLC15A4, SLC16A2, SLC2A1, SMAD2, SMAD3, SMAD4, SMARCA4, SMARCA5, SMARCB1, SNAI1, SNAI2, SNCA, SOCS1, SOCS6, SOD2, SOX2, SOX4, SOX7, SP1, SPHK1, SPI1, SPP1, SPZ1, SQSTM1, SRC, SREBF1, SRF, SSB, SSTR2, ST8SIA1, STAP2, STAT1, STAT3, STAT4, STAT5A, STAT5B, STAT6, STEAP3, STING1, STK11, SYK, TAC1, TARDBP, TBK1, TCF12, TCF3, TCL1A, TEK, TERT, TET2, TFAP2A, TFAP4, TFRC, TGFA, TGFB1, TGFB2, TGFB3, TGFBR1, TGFBR2, TGM2, THBS1, THBS4, THPO, THRA, THRB, TICAM1, TICAM2, TIMP3, TLR2, TLR3, TLR4, TLR7, TLR9, TNF, TNFAIP3, TNFAIP6, TNFRSF18, TNFRSF1A, TNFRSF1B, TNFRSF8, TNFRSF9, TNFSF10, TNFSF11, TNFSF12, TNFSF13B, TNFSF14, TNIP1, TP53, TP63, TP73, TRADD, TRAF2, TRAF3, TRAF3IP2, TRAF6, TRAP1, TREM1, TREM2, TREX1, TRIB3, TRIM2, TRIM24, TRIM3, TRPS1, TRPV4, TSC1, TSC2, TSC22D3, TWIST1, TWIST2, TXN, TXNIP, TYR, UCP1, UCP2, UPF1, USP19, USP22, VCAN, VEGFA, VHL, VIP, VTN, WNT3A, WNT5A, WT1, WWTR1, XDH, YAP1, ZAP70, ZBTB10, ZBTB16, ZC3H12A, ZC3H12C, ZEB1, ZFP36, ZMPSTE24, ZNF106, ZNF281

Column: 12974_2023_2814_MOESM10_ESM.xlsx-IPA_Ups_Reg_Astro_14d-Upstream_Regulator
Genes (163): ACOX1, AGT, APC, APOE, AR, ATF4, BRD2, CCL5, CD28, CD38, CD40, CD40LG, CDKN2A, CEBPA, CEBPB, CHUK, CNTF, CREB1, CREBBP, CSF1, CSF2, CTSG, DDIT3, DICER1, DIO2, DIO3, EDN1, EGF, EGFR, EGR1, EIF2AK3, EIF4E, ELAVL1, EP300, ERBB2, ERBB3, ERBB4, ESR1, ESR2, ETS2, EZH2, FOXA2, FOXM1, FOXO1, FOXO3, FOXO4, GATA2, GATA4, GFI1, GPER1, GPS2, HDAC4, HDAC5, HGF, HIF1A, HMOX1, HOXB13, IFNA2, IFNG, IGF1, IGF1R, IGF2, IKBKB, IKBKG, IKZF1, IL10, IL17A, IL1A, IL1B, IL3, IL33, IL4, IL5, IL6, ILF3, INHA, ITGB1, JAG1, JUN, KAT2A, KCNIP3, KDM1A, KLF2, KLF6, KRAS, MAP3K8, MAPK8, MAPK9, MAVS, MECP2, MKNK1, MYC, MYCN, NFKB2, NFKBIA, NGF, NOS2, NOTCH1, NOTCH3, NPM1, NR1H3, NR1H4, NR1I2, NR1I3, NR3C1, NR3C2, NR5A2, NRAS, NRG1, OGA, OSM, PDX1, PGR, PKD1, PPARA, PPARG, PPARGC1A, PRDM1, PRKCD, PRL, PTEN, RB1, REL, RELA, RIGI, RNASEH2B, RUNX1, S100A8, S100A9, SATB1, SIRT1, SLC15A4, SLC16A2, SMAD3, SMAD4, SMARCA4, SP1, SREBF1, STAT1, STAT3, STAT5A, STAT5B, STK11, SUMO2, TCF3, TCF7L2, TERT, TGFB1, TGFBR2, THRB, TNF, TNFRSF8, TNFSF13B, TP53, TREM1, TSC2, TWIST1, UCP1, VCAN, WNT1, WNT3A, WT1, ZBTB16

Column: 12974_2023_2814_MOESM10_ESM.xlsx-IPA_Ups_Reg_Astro_28d-Upstream_Regulator
Genes (555): ACE2, ACKR2, ACOX1, ACTB, ACVR1C, ADAM10, ADAMTS12, ADCYAP1, ADIPOQ, ADM, AGER, AGT, AGTR1, AHR, AHSG, AIRE, AKT1, AKT2, ANLN, ANXA1, APC, APOE, APP, AR, ARID1A, ARNT, ARNT2, ATF4, ATP7B, BAG1, BAX, BCL11B, BCL2L1, BCL3, BDNF, BHLHE40, BMAL1, BMP10, BMP2, BMP4, BMP7, BRCA1, BRD2, BRD7, C3, C5, CALCA, CAT, CAV1, CBFB, CBX5, CCL2, CCL5, CCN1, CCN5, CCR2, CD247, CD28, CD38, CD40, CD44, CDK2, CDX2, CEBPA, CEBPB, CEBPD, CEBPE, CFTR, CGA, CGAS, CHEK1, CHUK, CIITA, CISH, CITED2, CLEC1B, CLEC4G, CLOCK, CLU, CNTF, COL5A1, CR1L, CREB1, CREBBP, CREM, CSDE1, CSF1, CSF1R, CSF2, CSF3, CTBP1, CTCF, CTNNB1, CTSG, CX3CL1, CXCL12, CXCL8, CXCR3, CXCR4, CYP19A1, CYP1B1, CYP4A11, DHCR24, DICER1, DIO2, DIO3, DLL4, DNASE2, DNMT3A, DNMT3B, DOCK8, DSCAM, DUSP1, DUSP11, E2F3, EBF1, EDN1, EGF, EGFR, EGR1, EGR2, EHF, EIF4E, EIF4G2, ELAVL1, ELF4, ELK1, ENG, EP300, EPAS1, EPHA2, EPO, ERBB2, ERBB3, ERBB4, ERG, ESR1, ESR2, ETS1, ETS2, ETV5, EZH2, FADD, FAS, FCGR2A, FGF2, FGFR2, FHL2, FKBP10, FOS, FOXA1, FOXA2, FOXC1, FOXF2, FOXM1, FOXO1, FOXO3, FOXO4, GAPDH, GATA2, GATA3, GATA4, GATA6, GCG, GDF2, GFI1, GLI1, GLI2, GNAS, GPER1, GPS2, GPX1, GRIN1, GRN, HDAC1, HDAC2, HDAC4, HDAC5, HDAC6, HES1, HFE, HGF, HIC1, HIF1A, HMGA1, HMOX1, HNRNPK, HOXA10, HOXB13, HOXB4, HOXC8, HRAS, HRH3, HTT, ICAM1, ID1, ID2, ID3, IFI16, IFIH1, IFNA2, IFNA4, IFNAR1, IFNB1, IFNE, IFNG, IFNL1, IGF1, IGF1R, IGF2, IGF2BP1, IKBKB, IKBKE, IKBKG, IKZF1, IKZF2, IKZF3, IL10, IL10RA, IL11, IL13, IL17A, IL17RA, IL18, IL1A, IL1B, IL1R1, IL1RN, IL2, IL21, IL22, IL27, IL2RG, IL3, IL33, IL4, IL4R, IL5, IL6, IL6R, IL7, ILF3, ING1, INHA, INHBA, INS, INSIG1, IPMK, IRF1, IRF2, IRF3, IRF5, IRF7, IRF8, IRF9, IRGM, IRS1, ITGA11, ITGAV, ITGB1, ITGB2, ITK, JAG1, JAK1, JAK2, JUN, KAT2A, KCNIP3, KDM1A, KDM3A, KITLG, KL, KLF2, KLF4, KLF5, KMT2A, KRAS, LAMA4, LAMP2, LATS2, LCN2, LEF1, LEP, LEPR, LGALS1, LGALS3, LGR4, LHX1, LHX2, LIF, LRP6, MACROH2A1, MAFB, MAP2K1, MAP2K7, MAP3K7, MAP3K8, MAPK1, MAPK14, MAPK3, MAPK7, MAPK9, MAVS, MAX, MDK, MECP2, MED13, MED28, MEF2A, MEF2D, MET, MFAP5, MKNK1, MLX, MMP1, MMP2, MMP9, MRTFA, MRTFB, MSC, MSTN, MTOR, MYB, MYC, MYCN, MYD88, MYF6, MYOC, MYOCD, NCOA2, NCOR1, NCSTN, NEDD9, NEUROG1, NEUROG3, NFAT5, NFKB1, NFKB2, NFKBIA, NGF, NKX2-3, NLRP12, NLRP3, NOD2, NONO, NOS2, NOTCH1, NOTCH3, NPM1, NQO1, NR1H2, NR1H3, NR1H4, NR1I2, NR1I3, NR3C1, NR3C2, NR4A1, NR4A2, NR5A2, NRAS, NRG1, NSUN6, OGA, OSM, PAF1, PAX5, PDGFB, PDGFRB, PDPK1, PDX1, PF4, PGR, PIAS1, PIK3R1, PKD1, PLAU, PLAUR, PLCG2, PLG, PLIN5, PLK2, PML, PNPT1, POR, POSTN, POU2F2, PPARA, PPARD, PPARG, PPARGC1A, PPIF, PRDM1, PRDM16, PRKAA1, PRKAA2, PRKCA, PRKCD, PRKCE, PRKN, PRL, PRMT5, PSMB11, PTEN, PTGER4, PTGS2, PTH, PTH1R, PTK2, PTPN3, PTPN6, QKI, RACK1, RAF1, RARA, RARB, RASSF1, RBPJ, REL, RELA, REST, RETNLB, RIGI, RNASEH2B, RORA, RPL13A, RPS6KB1, RPTOR, RUNX1, RUNX2, RUNX3, RXRA, S100A8, S100A9, SAA1, SAFB, SAMSN1, SATB1, SCAP, SCD, SERPINE1, SFRP1, SGK1, SHH, SIM1, SIRT1, SIX2, SKIC2, SLC13A1, SLC15A4, SLC16A2, SMAD1, SMAD2, SMAD3, SMAD4, SMAD7, SMARCA2, SMARCA4, SMARCA5, SNAI2, SNCA, SOAT1, SOCS1, SOX2, SOX4, SP1, SPI1, SPIB, SRC, SREBF1, SREBF2, SRF, STAG2, STAT1, STAT2, STAT3, STAT4, STAT5A, STAT5B, STAT6, STEAP3, STIM1, STING1, STK40, STUB1, SUMO2, SUMO3, SYK, TAB1, TAF4, TBK1, TCF20, TCF3, TCF7L2, TCL1A, TEK, TERT, TET2, TFAP2A, TFAP4, TFPI2, TFRC, TGFA, TGFB1, TGFB2, TGFB3, TGFBR1, TGFBR2, TGM2, THRA, THRB, TICAM2, TLR2, TLR3, TLR4, TLR7, TLR9, TNF, TNFRSF1A, TNFRSF9, TNFSF11, TNFSF12, TNFSF13B, TP53, TP73, TREM1, TREX1, TRIM24, TSC2, TSHZ3, TWIST1, TWIST2, UBE2I, USF1, USF2, USP22, VCAN, VDR, VEGFA, WNT1, WNT3A, WNT5A, WNT5B, WT1, WWTR1, YBX1, YY1, ZAP70, ZBTB10, ZBTB16, ZEB1, ZFP36, ZMPSTE24, ZNF106, ZNF148
